Paper: PMC10344436
Gene lists read by software from the paper's tables and supplementary files (Rummagene). Names were converted to human gene symbols, whatever the organism studied; row order is not kept.

Column: hep-78-592-s001.docx-7-Nearest_Gene
Caption: SUPPLEMENTARY MATERIAL
Genes (6): CD4 CD83 HLA-DRA HLA-DRB5 IFNG PDCD1

Column: hep-78-592-s001.docx-8-Nearest_Gene
Caption: SUPPLEMENTARY MATERIAL
Genes (5): CD38 CD4 CD80 HLA-DRB1 PDCD1
